Paper: PMC8561673 (part 2 of 2)
Gene lists read by software from the paper's tables and supplementary files (Rummagene). Names were converted to human gene symbols, whatever the organism studied; row order is not kept.

Column: NIHMS1742950-supplement-Table_S1.xlsx-IgG-ID
Caption: the non-malignant and malignant cells (p value Bonferroni-corrected < 1.42 × 10−27) Figure 1; **Table S1**
Genes (8): SMARCA4, ACTL6A, SMARCC2, BRD2, SMARCA1, ANP32E, ID1, SMARCC1

Column: NIHMS1742950-supplement-Table_S1.xlsx-PBRM1_IP_293T-ID
Caption: the non-malignant and malignant cells (p value Bonferroni-corrected < 1.42 × 10−27) Figure 1; **Table S1**
Genes (22): SMARCA1, SMARCA2, ACTL6A, HAT1, TSN, SMARCD3, SMARCD1, SMARCA4, ANP32E, BRD7, BPTF, BRD2, SMARCC2, ARID2, ASCC3, SMARCE1, SMARCD2, PBRM1, PAX8, SMARCB1, GABPA, SMARCC1

Column: NIHMS1742950-supplement-Table_S1.xlsx-PBRM1_IP_ACHN-ID
Caption: the non-malignant and malignant cells (p value Bonferroni-corrected < 1.42 × 10−27) Figure 1; **Table S1**
Genes (20): BRD7, SMARCE1, ACTL6A, PBRM1, PAX8, SMARCD1, SMARCA4, SMARCC1, SMARCA2, HNF1B, TSN, ANP32E, SMARCA1, SMARCC2, SMARCB1, SMARCD2, SMARCD3, ASCC3, ARID2, GABPA

Column: NIHMS1742950-supplement-Table_S1.xlsx-String_Network-node1
Caption: the non-malignant and malignant cells (p value Bonferroni-corrected < 1.42 × 10−27) Figure 1; **Table S1**
Genes (16): SMARCB1, SMARCE1, BPTF, ASCC3, BRD2, ARID2, ACTL6A, SMARCD3, SMARCD1, PBRM1, SMARCC2, SMARCA4, BRD7, SMARCA2, SMARCD2, SMARCA1

Column: NIHMS1742950-supplement-Table_S1.xlsx-String_Network-node2
Caption: the non-malignant and malignant cells (p value Bonferroni-corrected < 1.42 × 10−27) Figure 1; **Table S1**
Genes (17): SMARCC2, PBRM1, ARID2, SMARCB1, SMARCD1, HIF1A, SMARCA1, BRD2, SMARCD3, SMARCD2, SMARCC1, SMARCA4, BPTF, BRD7, ANP32E, SMARCE1, SMARCA2

Column: NIHMS1742950-supplement-Table_S3.xlsx-Table_S3-Proximal_Tubule_Genes-Gene_Symbol
Caption: and normal tissue expression (Ge et al., 2005; Lindgren et al., 2017) (~1,500 genes) (**Table S3**)
Genes (1544): NQO2, IGFBP7, PURB, KIF1B, LIN7A, CLCNKA, OGN, AGXT, CYP27B1, DNM2, RAB11FIP3, WNT6, SOCS7, ELAVL1, RNF212, FGF1, ABLIM3, DMKN, KLF9, NRXN2, SERPINA5, SLC5A3, MYCT1, IBTK, PIPOX, MVP, SEMA5A, CELF6, MGAT2, TCF7, CTSH, FTCD, GLB1L2, CDH3, PRLR, PDIA4, AGPAT1, PCDH17, CLASP2, TMEM106A, SPAG5, MIOX, PDE7B, EMP1, IRF5, OXER1, CALB1, CRB2, GPX2, LACTB2, ITGB1, SOX17, PELI2, SIM1, REV3L, SLC22A6, GJA3, RECQL5, GALNT6, HLA-DQA1, ARSF, SPTLC3, TBC1D1, ATP6V1B1, TYRO3, LBP, C1S, DPYS, HNF4G, TMEM69, WFDC2, SLC5A9, CSDC2, VEGFA, KITLG, CASK, ALG12, IMMT, TMEM100, CCL23, IQSEC3, SLC34A3, ENPEP, LEPROT, SECTM1, NRXN3, YME1L1, SLC4A2, MPHOSPH9, SYNE2, TBL1X, TUBAL3, B3GNT4, WNK1, EHF, PIK3C2A, LGR5, NFAT5, UGT1A1, TFG, CDHR5, TBX2, WASF1, ITGB3, REG1A, NXPH2, PLCH2, PTER, ASPHD2, HNF1B, MED7, MC2R, RRAS, THY1, CD93, CYP24A1, NTNG1, PPP1R1A, STX3, ACOX2, CARHSP1, PTH1R, CRYM, TSPYL1, CCND2, VIM, GSPT1, HKDC1, KLF7, ESRRB, AQP1, ATP13A3, TGOLN2, GPX3, PROCR, IL2RG, EDN2, CRIPTO, MT1F, SLC7A13, SETDB1, WDR1, BMP7, ADCY5, PTPRO, IL1R1, RAP1GAP, MYNN, GPC5, IL33R, MAMDC2, C8A, A1CF, EFHD1, GLYATL1, PCDH18, FBP1, ACSM2A, C7, CD163, PRKX, RANBP6, CTSB, IL17RB, TMEM61, COX6A2, VCAM1, ANPEP, PGCKA1, NQO1, CNDP2, GBA3, USHBP1, MAN1A1, AGT, HYAL1, KCNQ1, RCN3, AKR1C3, ATOH1, SGIP1, ARFGEF2, SH3BP2, HTRA3, PC, TGFBR1, RHPN1, TRIP11, UGCG, CISH, AMDHD1, SLC15A1, SUSD3, AGFG2, RGL1, CCDC150, DERA, PHLDA1, DUS4L, CNNM2, SMAGP, CPM, SASH1, TTYH3, ANGPTL3, NDRG1, CYFIP2, PTGER3, HIF1A, ADRA1A, SEL1L, ZNF613, FAM135A, AQP6, PLCXD3, DNAJC12, NUDCD1, ATP1B1, WNT7B, VSIG8, SLC26A1, SLCO4C1, ARNT2, ACVR1B, USH1C, ITGB6, MTHFR, F2R, GLRX, TAS2R13, CACNA2D2, DEFB1, PRPF39, PROZ, HECW1, ACSL4, RARRES2, OR2F1, CNOT7, ITGA6, HHIP, LRRC4, GC, GLS, AGXT2, PPP4R2, CPN2, SERPINA1, PLEKHG4B, ZFP91, FNDC3B, FBXL16, RUNX2, DEGS2, MAGI1, DPP3, CYB5A, AKR1C1, PADI2, SLCO4A1, MTHFS, CLCN5, TINAG, BDH2, SLC5A12, GLIS1, ABCA4, IL13RA2, COL4A5, NPY1R, SLC12A3, IGFBP5, ZFAND5, AKT3, INTS6, SARDH, TEK, SYDE1, HS3ST1, COL4A4, HPD, PRPF31, FBLN5, UXS1, SDHC, HUWE1, CTR9, IDE, DDX46, RDH11, LMNB1, FLOT1, TFPI2, KLF3, DNMT3L, UPP2, TCF21, ATP1A1, SLC8A1, TNIP2, MMP11, HES5, CCNJL, CDC25C, RAC1, PRR13, ABCC4, CRYAB, CCN2, DACH1, KCNJ16, HIPK3, TGM2, DEPDC7, OPTN, CDH16, MYO7A, KHK, HAO2, DHDH, ASRGL1, FBXL7, HOXB5, HOXB9, ACOT7, GGT1, SUOX, TMEM82, AGMAT, CNNM1, MME, DAB2, ATP6V1A, RBBP6, BIN1, SIX3, SLC22A4, VSNL1, RALA, MIB1, DENND2D, AKR1B1, TOX3, IGF2, PICALM, C2, CACNB2, FGG, ELF5, CCDC198, SLCO1A2, HTATIP2, ALDH1L1, PRDM9, ADH6, FGA, GOPC, SAT1, CALN1, ADCY1, VARS1, CRABP1, TSPAN1, CAV1, CPXM2, CAPN3, IRF2BP2, TGFBR3, ACSF2, ZMYM4, SLC67A1, HAVCR1, SLC7A8, GPC4, RIF1, PROC, ELP3, RBBP8, TDRD5, ANK3, CPD, GADD45A, NECAB2, ARHGAP26, PLCB1, PODXL, PPP1R12A, HS6ST2, FABP1, KLK6, NTS, VAMP5, MT1G, LIX1, BAIAP2L2, CD59, LOX, GAL3ST3, ADAMTS1, SLC22A1, AREG, EPS8, RASSF7, GSTT2, SLC3A1, FAH, SLC7A9, GLTP, GDI2, FMOD, TACSTD2, SLC16A4, ITGB1BP1, SYT7, BKGD, ZNF557, CNN3, RANBP3L, ASTE1, POFUT2, OXA1L, TPD52L1, OCLN, TBC1D8B, SLC22A8, TINAGL1, SALL1, RHOF, APOM, DNAH17, NFASC, LZTS1, TMT1B, TNFRSF11B, MRO, CTTNBP2NL, MAL2, WSCD1, H2AC17, ADAMTS5, PTPRB, RYK, BTG2, FGFR4, TIMP1, AP1M2, SNRK, AGRN, TTC39A, LAMB3, ALPL, HOXB2, RRAS2, HTR1B, TTC14, ASPG, WT1, GOLM2, TUBA4B, CFI, ANXA13, CUBN, BHMT2, GALNT2, ACSM2B, SLC4A8, ERC2, SH3GL3, KCNJ1, SEMA3C, TFPI, DTX1, CNOT6L, KMO, PTPN18, BPHL, MAFB, CALCR, ZCRB1, SLC13A3, NF2, SIM2, APOE, FUT3, GLTPD2, CA12, PJA2, ALDH1B1, TFEC, GCNT1, CLEC18A, MTMR7, SLC39A14, RCOR3, ARHGAP24, RDH12, NRG1, SLC5A10, ARL17A, NBEAL1, CIDEB, SSBP2, ZBTB7B, HSD11B2, STEAP2, APOBEC3F, PGAP6, CACNA2D1, AQP3, PNMA2, MMRN2, LARP4, TCF3, COL11A1, PLD1, CYP17A1, NPHS1, HPN, BBOX1, RRM1, DOK7, MBNL1, UGT2A3, MTTP, MPDU1, CAPRIN1, GALNT3, RAB14, FRK, USP9X, SLC23A3, EPHA5, LPP, SLC39A8, FKBP5, TFCP2L1, GPRC5C, CYP4F3, RENBP, NMT2, GK, SORCS2, HBEGF, AMN, KIAA0040, SLC22A12, CYP4A11, AK2, ENOSF1, COTL1, PLTP, TMTC4, PRKD1, ASB15, ENPP7, ANXA8, LATS2, STEAP4, AOX1, FOLR2, FCAMR, RHOBTB3, CRIM1, ASS1, SCNN1A, NPR1, FZD1, NUDT4, UCP2, SNCA, CADM1, TTC38, PLXNA2, STK3, ELF2, TGFA, PRAP1, ZBTB24, FRMD4B, IFT56, GPT, IPO4, PAX2, GULP1, CXCL12, CRHBP, NPR3, FGFR2, NRCAM, ADM, PALLD, F11R, CHRNA1, EPB41L4A, HIPK2, RS1, CALML4, ATP6V0A4, YLPM1, RGMB, ACSL1, KLF2, MMP7, DUSP9, SULT1E1, ANKRD2, MYO10, OSBPL10, DST, GLUD1, VNN1, RRP8, PLA2R1, GAB2, SGK2, ENO1, ZKSCAN1, RBPMS, LAMC1, FADS3, NAP1L1, SLC13A2, TSPO, TMEM132E, AQP11, FUT9, RFK, GSTA2, LAMA4, CMBL, TMED5, SLC22A7, GPM6B, LRRK2, SLC28A1, METRNL, TNKS2, NOX4, CLMN, RPRM, SCRN1, AP4E1, CLN5, NPY, ZHX3, ABCB1, LIME1, FBXO2, ST6GALNAC3, KCNH6, AQP4, SLC4A4, RPE, B4GALNT2, CLIC5, FBXO24, SUSD4, CLDN2, IL6ST, COBL, POLDIP3, RASSF4, TMEM174, DNASE1L1, IL13RA1, CYP2U1, LIPH, GGTLC2, VPS26C, DDX3Y, ADRA2C, SLCO2A1, TRPM3, OLR1, GFRA1, APOL6, TSPAN2, SURF2, FH, TMOD3, HDC, RTP4, DAO, CALCRL, HS6ST1, FLI1, PRKCH, SHBG, LDB2, MBTPS1, DCLK3, ELFN1, BCL2L1, PRKCQ, PGM1, ETNK2, KLHL21, SUCLG1, CD2AP, CCNO, SLC22A5, EIF4B, F11, HAAO, AKAP9, SGPP1, NR2F2, GJA4, CYYR1, SLC26A4, UNC5D, MYOM3, ZHX1, MYO3B, PPP2R3A, PIAS2, EZR, PLAU, FSCN1, ARHGAP29, RBMY1A1, ST3GAL4, MYH7B, RNF152, TGM5, ACAD11, REEP3, HECA, SGCG, RHBDL1, NPL, DHRS4L2, LASP1, EHD3, RGS3, SLC47A1, MTAP, CNDP1, SEPHS2, KLC3, GSTA1, SLC25A42, FAM241A, SLC37A4, TNKS, ASPM, SLC6A12, PTGER1, LCN12, REN, EIF4G1, RHEX, ADRB2, SHPK, PAH, FRMD1, SHE, KLHL22, FCN3, CA5B, FLRT3, PCBP2, FZD8, PELI1, STRA6, GK3, ACTB, GOT1, FOXN3, KL, RASAL1, PKP4, AKR1B10, GNS, CYP4F2, PTPN11, SKAP2, ABCC6, IGF1, PLEKHA1, MANBA, IYD, PCMTD1, SFTA2, TRIM35, UGT2B28, C1QL3, ENG, FAM43A, GATM, GGT5, CASP12, CNGB1, IL32, LGALS2, TM6SF2, DPEP1, CELF1, TFRC, LOC728743, MGAT4A, AHCYL2, GBF1, SYNPO, SCCPDH, LRP1B, HNF1A, DCXR, FABP4, TM4SF1, FTH1, ANXA1, SUPT16H, HEMGN, ESRRG, SLC13A1, RAB27B, PRNP, FBXW2, MYLK3, TSPAN8, KLRG2, ENPP2, STOM, OSTF1, PARD3B, MAPK9, GSTM4, SLC16A5, CRYZ, MUC1, CD40, HOXB8, PPP3R1, SCN4B, ACO1, AP2A2, SLC23A1, AKAP13, PRSS22, HLA-DQB1, SYNGR1, AKR7A3, CLEC18C, GIPC2, ODAM, INTS8, UBTD1, MED12L, CLCN3, DGCR8, MS4A2, BDKRB2, RRAGA, PPP6C, B3GNT3, ISL1, NXPH1, RHOBTB1, CLCNKB, ITPR1, MYL12B, ITPR3, TNFSF13, SLC47A2, PROM1, GALNT14, UGT2B7, MYB, PBLD, ITK, DDN, KCNJ15, KDM5D, PALM2AKAP2, PLG, DHRS4, SLC27A2, ESM1, TNFAIP2, LATS1, SLC6A8, TCN2, S100A10, ADD3, SERPINA3, TTC36, BMAL1, ASCL3, ALAS2, MBD2, LDB3, NR1H4, ASPNAT, SCIN, SVOPL, CHD1, DNASE1, ABCG5, CCDC80, PCCA, GSR, KLK7, COBLL1, CYP8B1, KCNJ5, NEDD4, FGF11, TNNI1, GSN, PLA2G12B, NFIA, EIF1AY, PLAAT4, USP9Y, ANXA9, SYT17, CAPS, ZNF91, MNDA, EMX1, VGLL1, BMPR2, CTDSPL, SEC23IP, HTR4, TMSB4Y, RARRES1, MAP7D2, RNF183, PTGFR, CDC5L, AASS, FASLG, BAZ1B, JPH2, ACE2, ACTA2, NRP1, KCNJ8, ARF3, ZFP30, CIB1, BTNL9, ACADL, ATP1A2, CYP3A7, BAZ2A, COLEC11, ENTPD3, ALDH1A2, ZNF814, PKN2, SLC17A3, STX1A, GSTM3, CDKN2C, TRPM5, MIPEP, LMTK3, MECOM, GDF15, OTUD4, TMEM47, H1-0, CPE, CLTRN, TSFM, CDH9, EIF4A1, HOXD3, ARHGDIA, MSI2, PRODH2, PCBP3, MYH8, KNG1, TWSG1, RBBP4, ZFY, HFE, GRB14, ME3, CCNP, SULT1C2, SLC6A6, SLC4A7, EPB41L3, SLC35D2, SLC14A1, RAB17, SLC16A7, IRF6, ACAT1, UGT8, OGDHL, WDFY3, TXNIP, RARB, ARF4, VIL1, MET, EIF5, CXCL14, TNFSF15, HP, GLYAT, ATRX, SPOP, TMEM33, SGK1, CD47, ESPN, CAMK2D, SLC4A11, PDLIM5, LYPD6B, OTULINL, CLRN3, EXOC3L2, CRYAA, CYP2B6, SLC25A30, MED13, DISP1, EAF2, SMC2, GGTLC1, GNA14, FUT6, IRX6, FOXC1, NFE2L3, GUCY1A1, SSTR5, EPCAM, VIP, GIMAP1, TMEM176B, GIMAP4, CDC42EP3, EPHA3, SLCO3A1, RPS6KA3, LPCAT3, LRP2, ADA, ALDOB, SNX30, OSMR, HOXB6, EDNRB, BACE2, SCRT1, CLEC1A, NPY2R, DYNLT3, DDC, SLC34A1, MAL, UBFD1, SNX13, ANKS4B, CD24, GTF2I, RSKR, NR1I3, APOC3, HGD, RNF186, HOXA7, SNX10, FGF6, PLA2G4A, PRSS12, NLGN4Y, ABCD4, LGR4, USP7, DIO1, CALCA, ACY1, MAOA, PNPLA3, EYA4, EHHADH, RNF11, ATP10A, SORD, RAD23B, IDH3A, CALML3, PPFIBP1, NDUFS5, ANXA4, CXCL6, HSPA9, LDHD, COX15, ECHDC3, ACAA1, DLAT, LTBP1, BMP6, GPBAR1, FMO4, ARHGAP18, C1GALT1, PDE1A, CTSD, MRPL35, PAQR5, CLEC18B, KHDRBS1, LHX1, SLC30A8, CCN1, NEDD9, GALNT11, EPS8L1, CTSA, RCOR1, ZBTB7C, MANEA, AFM, ETS1, ARHGEF16, TM4SF5, IL1R2, SLC29A2, LMX1B, KCP, NPNT, UPK1B, TMEM176A, GRAP, NAT14, NHERF1, UMOD, NAT8, SOCS1, ARL8B, FGF7, CRMP1, RPS9, GABBR1, QPRT, CCN4, TPR, USP12, PRSS16, CLDN10, TNS3, SLC5A11, TGFBR2, KCNH5, WDR45, EDAR, SOCS4, AMACR, LIG3, ACY3, TNNT2, GLYCTK, CLIC4, NARF, LRRC19, SERPINB5, MT1H, ALDH8A1, PDHA1, AQP2, GPRC5B, MIA3, PAX8, EPS15, FXYD2, PPARGC1A, C4A, SLC1A1, SLC2A2, MGLL, PLEKHA5, GDA, AVPR1A, HSP90B1, CES3, COX18, AHCYL1, PDLIM3, NAGLU, PLSCR1, ACOT11, BLTP2, EMX2, CLDN22, ID2, FGF20, TSPAN12, PCK1, SLC17A4, EMCN, ISYNA1, APBB2, PLVAP, GALNT4, GGH, POU3F4, IQGAP1, PDZK1, HEBP1, PKLR, S100A6, CD58, FOXI1, CTXN3, SLC5A2, NT5E, CDK2AP2, TAOK1, FAM151A, TBC1D16, SPTY2D1, CPB1, HNF4A, HGF, SLC16A9, SLC17A1, SLC34A2, CR1, PAK2, ANXA7, GABRA4, CHD1L, VPS13A, AMPH, ZEB2, RABGAP1, WWTR1, F2RL1, ATP6V1C1, ENPP3, KLHL14, RHCG, IGSF11, CTSK, CASP3, SLC2A1, C1RL, MED14, ZBTB10, FLOT2, METTL8, CD82, HSPB7, PPP2R1B, RBMS2, TRIM15, NHERF4, ESAM, LTF, C1QTNF3, CDS1, TMEM72, MUC15, COG8, ADAMTSL2, CLDN19, SPRY1, IFITM2, DENND2A, PCTP, ANAPC1, SOS2, EPHX3, SLC22A2, GLOD5, PGM3, TREH, GRHL2, GPD1, ANP32D, MYO7B, DDAH1, FMO1, AK3, CHRNA4, TSPAN18, MYL3, RBP5, DEPDC1B, NELL1, RANBP10, ERBB2, HPR, HSPA1B, CCL15, G6PC1, ZNF787, S100A11, MOCS1, TMEM171, SBNO1, PIGN, MAN1A2, SOST, TM4SF20, GLDC, YTHDF2, NHERF2, ENPP6, GRAMD1B, TRIM10, PDGFRB, HRG, ABCC2, RASSF2, CES2, SLC6A19, HOXD11, CLDN8, ICOSLG, TWF1, ELAC1, HHLA2, ANKIB1, DDO, SEMA4A, GIMAP6, PNPLA1, GOLGA4, AIFM1, KIF5B, HOXB7, TOP2B, LOXL4, PFKP, UPB1, CUL5, ALDH6A1, SMPD1, IGSF3, WDR72, XPNPEP2, HPS3, AKR1A1, NUDT16L1, TNFSF10, SDC1, FOS, ADM2, TMEM45B, TOM1L1, SLC22A11, TPP2, LGI2, HOXA10, BICC1, PTPRD, COL8A1, NNT, HSD17B14, TSN, FAM131C, SDHD, MSRA, ACMSD, DUSP3, EPAS1, SLC22A13, ALDH1A3, ALB, LMAN1L, AHNAK, ERGIC2, GNAI1, ALDH1A1, SLC10A2, RIPK1, VAT1L, ECHS1, MSX2, CYP1B1, KRT80, AMFR, RBM47, SRGAP1, LAP3, EVX1, CD38, MAPT, ACSM5, SOX18, VAMP8, SLC9A3, STAT3, GABARAPL1, VAV3, NPHS2, SLC36A2, DDX6, CHL1, ASPDH, ABAT, SLC2A9, SMARCA1, ARHGEF12, NGEF, MYH9, PLXNB1, PCK2, SPP1, GPR137B, HSPA2, ARG2, ESR1, CACNB4, POLR2L, DOK4, SRPK2, PTPRG, RBMS3, RPS4Y1, PPP1R16B, EGF, SLC14A2, SATB2, MLXIPL, TMEM200A, NUDT6, KCNJ10, HOXC10, ENTPD5, SLC44A4, WARS1, CLDN1, SOSTDC1, CDH13, ZNF442, SLC7A7, TMIGD1, TMBIM1, ACSM3, TRPV2, IQSEC2, RRBP1, GFRA3, MAF, WWC1, FARP1, TRIM44, SH2D4A, SLC30A2, IFITM3, STAT1, CDHR2, ASL, AKR1C2, PSMD5, ALDH4A1, AFAP1L2, ERMP1, LARP4B, BHMT, MSN, ADAMTS16, ARHGAP28, SLC6A13, PCDH8, GHSR, GPR63, PLCH1, ITM2B, COL4A3, MTFR1, MAP2K5, ARG1, IRX3, TM9SF1, THSD7A, TAOK2, MYH11, CLDN3, KLHL24, BMPR1A, SCOC, IRX2, SERPINF2, SH3RF1, DPP4, LDHB, CRYL1, PHACTR2, UTP3, IGFBP3, NUCB1, CTSC, PEPD, NFKBIA, AP3B1, HTRA1, CDH6, GADD45B, CRISP1, UTY, SERTAD2, MARVELD1, ADCY8, ST6GAL1, JUP, MCCC2, TUBA4A, KIF21A, ENTPD8, FLT1, IRX1, ANO10, DAB1, SLC2A5, FMN2, KCTD14, USP14, MRPS6, CREBBP, SLC12A1, MYO6, TFAP2B, ANXA11, UGT1A9, CHST13, UBE2U, MGAM, BCAM, MPPED2, PFKFB3, XYLB, PDZK1IP1, CALCB, PALS1, TNFRSF1A, ST8SIA1, KCNC4, CDH5, LIMS1

Column: NIHMS1742950-supplement-Table_S7.xlsx-Housekeeping_MYC_ProxTubGenes-MYC-target_Genes
Caption: kidney cortex, even as the PAX8 target epithelial-differentiation program is simultaneously repressed (Figure S6A; **Table S7**)
Genes (158): SLC7A6, ZBTB37, WEE1, RPS11, SP1, GTF2IRD2B, XPO5, MCM5, RRM2, LMLN, EEF1A1, FN1, RPS27A, SESN2, SOS1, MTHFD1, AHI1, MTHFD1L, PASK, CACYBP, RPL18, NUP50, RPL23, MYC, INCENP, GTF3C4, RAB25, RNF41, PRKDC, PTBP1, SLC3A2, LNPEP, SAMD10, AMH, SLC6A9, RPS19, AURKB, SNRPE, DDX31, NPM1, DTL, DBR1, RLBP1, ZMYND12, RPS12, RAB34, LUC7L, ADPGK, FCHSD2, MUTYH, TCEA1, DDX5, ADHFE1, TBC1D17, SLC9A8, HSPD1, TUBA3C, RPS14, RCC1, SLC25A10, TOE1, MCM4, SS18, POLR3B, ABCB8, IPMK, DNAJB4, KIFC1, SLC16A1, STC2, HMMR, ZFP36L2, RPL37, CSDE1, JUNB, ATP5F1E, NEK8, SARS2, BIVM, RPLP2, SLC5A5, RPL3, KIN, CCNI, ENO3, CETN3, KCTD9, B3GNT7, MAF1, ZNHIT2, MMP14, ST13, SMARCAD1, STX12, RPL23A, SPHK2, RDH10, GMPS, MYO1G, RPL7, SLBP, NME1, RNMT, PLA2G6, MCM6, KIF20A, COX5A, HELLS, RPS25, SCAMP4, RPLP1, CSNK2A1, CFL1, HMGA1, CRAT, RPS3, SF3A2, NFE2L1, S100A13, PNPLA2, TARBP2, KBTBD3, MAP3K12, PLK4, FNBP4, CDT1, BRD8, RGS14, POGLUT2, NVL, PSAT1, ILF3, SUMF1, BLM, ESPL1, GDF9, NDOR1, ATAD2, KLF16, RPL28, NDUFS1, CCND1, MSH4, HSPE1, GNAS, TRIP13, SLC33A1, SNRPA1, DYNC2I2, KCNK5, RBKS, TACC3, LMAN2, GMFB, PRPF38B, AGPAT5, EIF4A2, XRN2

Column: NIHMS1742950-supplement-Table_S7.xlsx-Housekeeping_MYC_ProxTubGenes-Proximal_Tubule_Enriched_Genes
Caption: kidney cortex, even as the PAX8 target epithelial-differentiation program is simultaneously repressed (Figure S6A; **Table S7**)
Genes (1358): LMNB1, MT1F, ACSM2B, OSTF1, MGAM, CALCB, CLEC18C, SLC6A8, IGSF3, F11, SKAP2, RRAS2, MYH11, NXPH1, AGXT2, CXCL12, FASLG, CD40, SLC22A5, SLC5A9, RABGAP1, TCF7, EXOC3L2, COBL, HS6ST2, CYYR1, PAH, NHERF2, SH3RF1, HECA, ENPP7, EMX1, PLA2G12B, ITK, TGFBR3, GK3, APBB2, GADD45A, PROZ, PBLD, RASAL1, C7, SLC67A1, TUBAL3, CHD1, PROM1, SLC12A1, EDNRB, SULT1C2, GGT1, NFE2L3, OCLN, ALG12, HTRA1, RDH11, CREBBP, PCDH8, PFKFB3, AHCYL2, SLC16A7, CLIC4, PALS1, GSTM3, TM4SF5, RBBP6, TMEM106A, SLC16A4, DACH1, KCNJ16, ACOT11, RGL1, MET, LZTS1, TBL1X, PTPRB, MAMDC2, PLEKHA5, GABRA4, MMRN2, PELI2, RPRM, RARRES2, EDAR, ACMSD, SLC1A1, GDF15, SRPK2, COTL1, HNF1B, TMTC4, NFASC, APOM, PRLR, MYO7B, AMACR, PTH1R, VSNL1, CD58, DUSP3, RAB27B, LAMC1, F2RL1, TUBA4A, SEMA4A, PTPRG, RHCG, SERPINF2, NLGN4Y, EPAS1, IL13RA2, NPY2R, LMTK3, TRPM3, MYCT1, CD59, NTNG1, COL11A1, TSPO, CLDN22, PLD1, S100A13, ZFP30, NPHS2, MMP7, BMP6, DEGS2, MUC15, MYH7B, ITGB6, KCNJ5, HOXB5, AP4E1, ATP10A, MVP, ARHGEF12, FBLN5, SEPHS2, USH1C, NUDT16L1, MYH8, ITPR3, EPS8, GLRX, CRYAA, GLUD1, ST6GAL1, SASH1, ECHDC3, IL32, AKT3, NPR3, TFRC, ESR1, ALB, CDS1, BKGD, NRCAM, MIOX, ELF5, VCAM1, IRX3, PTPN18, AVPR1A, LDB2, PRKCH, FZD1, MLXIPL, SOS2, ASTE1, FBXO2, REV3L, GPC5, NPL, SULT1E1, PLCH2, EIF4B, SLC14A1, WNT7B, KCNQ1, SLC44A4, TNS3, ARHGAP18, IFITM3, IGF1, FLRT3, TSPAN12, TMEM174, WNK1, PLCXD3, MGLL, DNAH17, NAP1L1, MT1G, RHOF, AQP4, LACTB2, HS3ST1, MS4A2, OSMR, ZNF613, SLC7A13, CCL23, GADD45B, ESAM, KLK6, METRNL, HGD, SLC22A4, GK, SLC12A3, RPS9, CRABP1, GPR63, CTXN3, MAL, CNGB1, LIMS1, MAOA, DGCR8, PJA2, SLC7A7, PLCH1, UPB1, FBP1, RECQL5, SLC27A2, SLC5A11, PAX2, HKDC1, CNN3, KIF5B, SLC2A2, ALDH1A3, ALPL, GDA, SPTLC3, BDKRB2, HOXC10, LAMB3, KL, USHBP1, A1CF, SLC16A5, MOCS1, AGFG2, SMARCA1, VSIG8, NPNT, CDH9, HES5, APOL6, HLA-DQB1, CDK2AP2, JUP, IRX2, CUBN, FXYD2, PPP3R1, SLC5A10, NBEAL1, FGF11, TSPAN8, ALDH1A2, CALCA, RNF186, ITGB3, CDH5, RRAS, PGCKA1, ELAC1, SGK2, RS1, CPN2, PELI1, ATOH1, TBC1D16, SLC47A2, LPP, KITLG, TGFBR1, FUT9, OGN, CADM1, SERPINA5, LBP, CCNO, FAM241A, COLEC11, SSTR5, ENPP6, ANPEP, ETS1, CLEC18B, PCDH17, FMO1, SYNPO, CRYL1, SH2D4A, GFRA1, GALNT3, FOXI1, KCNH5, ENPEP, DEPDC1B, FUT6, NQO1, ZNF557, SLC6A13, DHDH, ENO1, ACY3, BMPR1A, CASP12, MME, FCN3, IL2RG, PLA2R1, TRIM10, KLF2, PRKCQ, ABAT, SNCA, ASRGL1, CELF6, MECOM, FOLR2, HBEGF, SCRN1, CPM, GPR137B, ACSF2, HTR4, PTGFR, HTRA3, SLC26A4, COL4A3, FZD8, RBBP8, DUSP9, ZEB2, PTGER1, PDE1A, PLA2G4A, CCL15, EGF, ABCB1, PADI2, ANXA1, ABCC6, NECAB2, TWSG1, SIM1, POFUT2, ENTPD5, ADM, SNX30, KMO, GJA3, PAQR5, APOC3, ARHGAP26, SLC36A2, CYP4F3, SYNGR1, GLOD5, SLC15A1, G6PC1, PROCR, CYP17A1, ZBTB7B, CCDC150, CXCL6, HRG, CTTNBP2NL, MYH9, CLN5, PGM1, FAM43A, DOK4, TCF21, ERMP1, TNFRSF11B, WFDC2, DDX3Y, S100A6, CNNM1, CHRNA4, ESRRG, EMP1, ADAMTSL2, WDFY3, SLC17A3, NHERF1, KIF1B, CMBL, COX18, PHLDA1, CRHBP, ACADL, HIPK2, ADAMTS5, CSDC2, DISP1, TRPV2, CNDP2, MANBA, CACNB4, FRK, PRR13, RHEX, ZMYM4, EPCAM, FAM131C, TNFRSF1A, CCDC80, MNDA, MCCC2, EZR, TINAGL1, ARHGAP24, DDN, CALML3, EPB41L3, YLPM1, APOBEC3F, DOK7, SOSTDC1, ASL, ENPP3, KHK, PCTP, CACNB2, SGPP1, FMN2, PPFIBP1, CA5B, GSTA1, MYO6, BHMT, LDB3, TFPI2, SLC22A2, TMIGD1, PC, LCN12, SLC29A2, ADM2, MTHFS, NUDT4, SYT7, TNFSF10, RARB, SEMA3C, SNX10, WDR72, WARS1, PRAP1, EFHD1, GRAMD1B, CYP24A1, ACSM3, BDH2, CALN1, TM4SF1, EPS8L1, SLC5A12, RBMS2, C2, RHPN1, B3GNT4, GLYCTK, DYNLT3, RYK, LOC728743, HP, REN, PLVAP, TMEM200A, DNASE1L1, NFKBIA, RGS3, FABP1, ANXA9, GIMAP1, DDC, LTF, CCN1, WWC1, SATB2, FTH1, ZNF442, MBNL1, PNMA2, NEDD9, GGH, TRIP11, UMOD, TMEM100, CLMN, ABLIM3, GCNT1, PKP4, MARVELD1, DPP3, AHCYL1, ASPG, PKLR, SPAG5, SAT1, FABP4, STX3, ANAPC1, GALNT6, CRIPTO, SUSD3, SLC17A4, C1RL, NRG1, SS18, SLC3A1, CISH, CYP3A7, MAGI1, FOS, CRB2, WWTR1, CLIC5, SLC22A12, FGA, PKN2, UGCG, SH3BP2, FAM135A, ADAMTS16, DAO, ANKIB1, GALNT11, ZBTB24, ANO10, LAMA4, ADCY5, PDGFRB, CR1, CYP4F2, ALDH1A1, KCNH6, SERPINA1, MPPED2, ASCL3, TMEM72, GPRC5C, COBLL1, CLCNKA, STAT1, PGAP6, LGR5, ARNT2, TREH, CD47, FMOD, ITGA6, AGMAT, RGMB, PTPRD, C1QTNF3, SLC23A3, SCN4B, ANKRD2, C8A, PHACTR2, CARHSP1, ITPR1, CD2AP, BIN1, SLC47A1, DIO1, FAH, SLC6A19, PLSCR1, EPHA5, TSPAN2, STX1A, ACOX2, NXPH2, SCIN, AMDHD1, TUBA4B, IRX6, HOXB6, TRIM35, SLC25A42, DHRS4, PCBP3, HOXA7, FGG, GSN, PLXNB1, VGLL1, RRBP1, ATP1A1, LASP1, ACTB, F11R, CLASP2, FGFR2, GPBAR1, ADA, TSPAN18, SLC30A8, SH3GL3, CIDEB, CYP1B1, ASB15, IQSEC2, GIPC2, SLCO1A2, CLEC18A, UGT2B7, NPHS1, CDH13, KLHL22, KLHL21, OR2F1, HEMGN, CDHR5, MSN, SOCS1, GLYAT, BACE2, TDRD5, RNF183, DPYS, HIF1A, SLC8A1, AP1M2, SOX17, GJA4, SLC4A7, AQP2, EHHADH, ENPP2, TFEC, HOXD11, ACTA2, DAB2, TGFA, TMEM176A, LGR4, RPE, DHRS4L2, PDIA4, CA12, COX6A2, AQP1, SUOX, S100A11, CLCN5, SOCS7, SLC22A13, ASPHD2, RCOR3, IRF5, ASPNAT, TMEM45B, AHNAK, EPHA3, NFIA, SLC2A9, LTBP1, SLC4A11, HDC, ESM1, CCN4, TPD52L1, CLDN8, ARG1, ARHGAP28, SLCO4C1, LOXL4, AFAP1L2, NFAT5, CHST13, SERPINB5, SPRY1, SOX18, GSTA2, ACAT1, CRYZ, RDH12, SLC13A1, CCN2, HPD, ARSF, PCCA, NRXN2, KLF7, SGIP1, CRYAB, TTC36, FBXL7, NELL1, GUCY1A1, ERBB2, FTCD, SLC25A30, ENTPD8, SGCG, CYB5A, GULP1, CDC42EP3, PFKP, TM4SF20, ADCY1, PRSS22, TPR, ELFN1, KIAA0040, FBXL16, BCAM, ISL1, FOXC1, ACSL1, KLC3, AMN, ANKS4B, TACSTD2, LRRK2, ACSL4, ACAD11, CAMK2D, LIME1, HOXD3, DEPDC7, SYNE2, NAT14, NMT2, HOXB8, GFRA3, PGM3, SLC14A2, PCK2, ACE2, REG1A, AIFM1, ERC2, MT1H, SLC28A1, TMEM132E, TYRO3, MUC1, FGF20, VAMP8, ASPM, VARS1, FGF6, PLEKHG4B, ADH6, DENND2A, STRA6, TNNI1, OTUD4, OSBPL10, LIPH, ALDH6A1, IFITM2, KCNJ15, CAPS, ARHGAP29, EMCN, OXER1, VEGFA, ACAA1, CLTRN, AOX1, ST8SIA1, TCN2, XYLB, BTNL9, PIGN, MTMR7, NPR1, SLC4A2, TMEM176B, TGM5, SNRK, SEMA5A, CALML4, CD163, SLC4A8, TTYH3, MPHOSPH9, RASSF7, SLC6A6, KIF21A, IGFBP3, PCMTD1, PDLIM3, PRODH2, UGT1A1, CLRN3, PTGER3, ACSM2A, MYO10, NDRG1, FARP1, FOXN3, ASPDH, HECW1, IGFBP5, SFTA2, THY1, BAZ2A, CCND2, SCCPDH, HSPA2, RUNX2, FGF1, SLC34A1, UNC5D, ADRA2C, DAB1, ANXA11, TAOK1, CES3, CDC25C, MAPT, CDH3, TFPI, XPNPEP2, CLDN19, SCRT1, PTPRO, LHX1, ABCG5, SLC22A8, LOX, MC2R, UGT8, GIMAP4, TM6SF2, CYP27B1, OLR1, FCAMR, LGI2, CLEC1A, BMPR2, CRYM, LRRC19, ANK3, CTDSPL, DCXR, ASS1, ISYNA1, NOX4, IL1R2, TTC39A, HSP90B1, ETNK2, TMEM171, HOXB9, ALAS2, MTAP, CD93, CLDN10, LDHB, TWF1, NPY, CD38, VIP, TGFBR2, PDHA1, CDH6, MYO3B, TGM2, MYB, MAFB, USP12, TCF3, SDC1, RAB11FIP3, TNIP2, BAIAP2L2, ATRX, AKAP13, SLC22A1, S100A10, CCNJL, SUPT16H, MAF, INTS8, STEAP2, AKR1C2, PPARGC1A, BMP7, PNPLA1, PPP1R12A, RIF1, SLC22A7, PAX8, SLC2A1, CDHR2, TMEM61, PRSS16, CTSB, NPY1R, B4GALNT2, CTSC, SLC23A1, C4A, OTULINL, IRF6, MGAT4A, FNDC3B, LMX1B, SLC17A1, SALL1, TFCP2L1, ARF3, EVX1, CD24, NR2F2, ST3GAL4, RBMS3, ARHGEF16, GGT5, SUSD4, IQGAP1, FADS3, EHF, PALLD, PLAU, RPS4Y1, SMC2, NR1I3, KLK7, ADRA1A, HSPA1B, IQSEC3, MYLK3, EPS15, SLC7A8, WT1, BPHL, AASS, LDHD, ALDOB, ARL17A, FMO4, GNAI1, SOST, DMKN, LIN7A, SECTM1, BMAL1, AKR1B1, HGF, HPN, GALNT14, CLDN3, DNMT3L, ZBTB7C, RAP1GAP, GLB1L2, RAC1, SGK1, PDZK1IP1, DPP4, SLC5A3, GPD1, SHE, EPHX3, JPH2, BBOX1, PIAS2, PPP2R1B, GBA3, ICOSLG, MTHFR, FGF7, DCLK3, ODAM, GHSR, GPX3, VAV3, SCNN1A, CTSH, SLC30A2, KLHL24, MED12L, HSD17B14, SLC10A2, ABCA4, HNF1A, TSPAN1, PALM2AKAP2, STK3, CAV1, GATM, OGDHL, FLT1, HYAL1, LGALS2, NAT8, NNT, CPXM2, SLCO2A1, PLTP, ALDH8A1, GABARAPL1, HPS3, NUDT6, RNF212, SSBP2, HAAO, RBM47, RBPMS, NRXN3, ATP13A3, SORD, HAO2, GRHL2, PLG, PRKX, CES2, ADRB2, B3GNT3, SLC6A12, NEDD4, KDM5D, H2AC17, GGTLC1, ABCC4, TAS2R13, SBNO1, LRP2, KLRG2, CRIM1, NTS, CYP8B1, KNG1, NT5E, SIX3, PLXNA2, SERPINA3, ENG, MYOM3, DDX6, C1S, HNF4G, DENND2D, RANBP3L, TNFSF13, IGF2, KLHL14, FAM151A, RNF152, ZFY, USP9Y, CNDP1, CACNA2D1, UPK1B, ACOT7, PIK3C2A, BICC1, PLCB1, CTSK, FKBP5, CPB1, ATP6V1B1, PPP2R3A, F2R, ALDH4A1, ST6GALNAC3, ARG2, NAGLU, HHIP, GIMAP6, PRNP, HAVCR1, ARF4, CPE, IGSF11, MAN1A1, TOM1L1, FSCN1, ATP1A2, METTL8, TMT1B, TXNIP, TBX2, TRIM15, IPO4, TOX3, WNT6, SHBG, HSD11B2, CALCR, GSTT2, ADD3, SLC13A3, GLTPD2, PIPOX, CHRNA1, UBE2U, APOE, PCK1, ESRRB, ANXA4, AKR1B10, RSKR, CCDC198, GLDC, SIM2, PLAAT4, SLC34A2, ME3, KRT80, CHL1, H1-0, SLC16A9, DDO, CNOT6L, CLDN2, AKR1C1, MRO, WSCD1, RTP4, GALNT4, TMEM82, SLC26A1, PRPF39, HOXB2, SLCO3A1, SLC34A3, PROC, TNFSF15, RHBDL1, DEFB1, ANGPTL3, GOLGA4, CDH16, RBP5, UCP2, PPP1R1A, TMOD3, AMPH, LYPD6B, C1QL3, KCNJ8, ATP6V1A, IYD, IL33R, FBXO24, LMAN1L, AFM, ACSM5, TFAP2B, PPP1R16B, CAPN3, AGT, ANP32D, BTG2, HIPK3, NRP1, SRGAP1, GLS, LARP4B, GC, SYDE1, ID2, VAT1L, GNA14, CASK, SMAGP, IL1R1, TNKS, CYFIP2, HFE, AQP11, CDKN2C, HOXB7, RENBP, SLCO4A1, HNF4A, GOT1, GPM6B, PARD3B, EIF1AY, INTS6, ALDH1B1, GAL3ST3, NHERF4, PDZK1, TINAG, TIMP1, SLC7A9, KCNJ1, MSI2, VNN1, PODXL, PTER, GPC4, RBMY1A1, BHMT2, CACNA2D2, GGTLC2, ABCC2, AREG, IFT56, EDN2, AGXT, COL8A1, TEK, LATS1, MAL2, DNASE1, SURF2, SLC2A5, DST, ANXA8, HHLA2, ALDH1L1, FRMD1, ENTPD3, FUT3, SLC9A3, ACY1, DPEP1, GLYATL1, UPP2, NR1H4, SLC39A8, SPP1, LATS2, CCNP, KCNJ10, HOXA10, EHD3, SLC13A2, SLC39A14, RCN3, TBC1D8B, SLC22A11, SHPK, COL4A4, OPTN, TMEM47, CRISP1, SLC22A6, IRX1, HSPD1, SLC35D2, STEAP4, QPRT, DTX1, AQP3, MANEA, CALCRL, DLAT, AKR7A3, EMX2, POU3F4, CLDN1, VIM, MIPEP, CYP4A11, KCNC4, RCOR1, AGRN, CLCNKB, MYL3, RAB17, IL17RB, ATP6V0A4, NGEF, ANXA13, DUS4L, FRMD4B, LRP1B, AKR1C3, UGT2A3, ENOSF1, CALB1, MMP11, SYT17, FGFR4, TRPM5, HTR1B, PRSS12, GPX2, COL4A5, AQP6, DNAJC12, LRRC4, PRKD1, SORCS2, THSD7A, MAP7D2, TTC38, GRAP, WASF1, GLIS1, SARDH, MYO7A, AMFR, KCTD14, ACO1, TNFAIP2, PRDM9, CRMP1, GPRC5B, UGT1A9, TNNT2, PDE7B, ADCY8, MTTP, RHOBTB1, LIX1, IGFBP7, UTY, PNPLA3, RARRES1, GRB14, KCP, TTC14, SVOPL, ABCD4, VIL1, MSX2, RHOBTB3, TMSB4Y, CTR9, SLC4A4, VPS13A, ESPN, EYA4, CYP2B6, HSPB7, DDAH1, UGT2B28, CFI, EAF2, HPR, ATP1B1, CXCL14, PCDH18, GABBR1, ADAMTS1, EPB41L4A, RASSF2, GAB2, FLI1, SLC37A4, RANBP10, GPT, HLA-DQA1, SLC5A2, RASSF4
